Paper: PMC12098754
Gene lists read by software from the paper's tables and supplementary files (Rummagene). Names were converted to human gene symbols, whatever the organism studied; row order is not kept.

Column: 41598_2025_2444_MOESM2_ESM.csv--Gene
Genes (97): ABL1, ABL2, APC, AXIN1, BAD, BAK1, BAX, BCL2, BCL2L11, BID, CASP3, CASP8, CASP9, CDKN2A, CEBPB, CREB1, CTNNB1, CXCL8, CYCS, DCX, DVL1, E2F1, EGF, EGFR, EIF4E, ERBB2, ERBB3, ESR1, FADD, FAS, FASLG, FOXO1, FOXO3, FZD3, GATA3, GRB2, GRB7, GSK3B, HES1, HEY1, HRAS, HSP90AA1, IGF1, IGF1R, IL1B, IL6, IL6R, INSR, IRS1, JAK2, JUN, JUP, KMT2D, KRT14, LATS1, LCK, MAPK8, MCL1, MDM2, MYC, MYOD1, MYOG, NEDD4L, NF1, NF2, NFKB1, NOS3, NOTCH1, PAK1, PAK2, PAX7, PDPK1, PGR, PIM1, PPARG, PRKAA2, PRKACA, PTEN, RAC1, RAF1, RELA, RHEB, RND1, RPS6KB1, SGK1, SOS1, SRC, STAT1, STAT3, STK11, TCF4, TEAD1, TP53, TRADD, TSC2, TWIST1, YAP1

Column: 41598_2025_2444_MOESM3_ESM.csv--Gene
Genes (92): ABL1, ABL2, APC, AXIN1, BAD, BAK1, BAX, BCL2, BCL2L11, BID, CASP3, CASP8, CASP9, CDKN2A, CEBPB, CREB1, CTNNB1, CXCL8, CYCS, DCX, DVL1, E2F1, EGFR, EIF4E, ESR1, FADD, FAS, FASLG, FOXO1, FOXO3, FZD3, GATA3, GRB2, GRB7, GSK3B, HES1, HEY1, HRAS, HSP90AA1, IGF1R, IL1B, IL6, IL6R, INSR, IRS1, JAK2, JUN, KMT2D, KRT14, LATS1, LCK, MAPK8, MCL1, MDM2, MYC, MYOD1, MYOG, NEDD4L, NF1, NF2, NFKB1, NOS3, NOTCH1, PAK1, PAK2, PAX7, PDPK1, PGR, PIM1, PPARG, PRKAA2, PRKACA, PTEN, RAC1, RAF1, RELA, RHEB, RND1, RPS6KB1, SGK1, SOS1, SRC, STAT1, STAT3, STK11, TCF4, TEAD1, TP53, TRADD, TSC2, TWIST1, YAP1

Column: 41598_2025_2444_MOESM4_ESM.csv--Gene
Genes (96): ABL1, ABL2, APC, AXIN1, BAD, BAK1, BAX, BCL2, BCL2L11, BID, CASP3, CASP8, CASP9, CDKN2A, CEBPB, CREB1, CTNNB1, CXCL8, CYCS, DCX, DVL1, E2F1, EGFR, EIF4E, ERBB2, ERBB3, ESR1, FADD, FAS, FASLG, FOXO1, FOXO3, FZD3, GATA3, GRB2, GRB7, GSK3B, HES1, HEY1, HRAS, HSP90AA1, IGF1, IGF1R, IL1B, IL6, IL6R, INSR, IRS1, JAK2, JUN, KMT2D, KRT14, LATS1, LCK, MAPK8, MCL1, MDM2, MYC, MYOD1, MYOG, NEDD4L, NF1, NF2, NFKB1, NOS3, NOTCH1, PAK1, PAK2, PAX7, PDPK1, PGR, PIM1, PPARG, PRKAA2, PRKACA, PTEN, RAC1, RAF1, RELA, RHEB, RND1, RPS6KB1, SGK1, SOS1, SRC, STAT1, STAT3, STK11, TCF4, TEAD1, TP53, TRADD, TSC2, TWIST1, WNT1, YAP1
